Paper: PMC8267678
Gene lists read by software from the paper's tables and supplementary files (Rummagene). Names were converted to human gene symbols, whatever the organism studied; row order is not kept.

Column: ijms-22-06795.nxml--Cytokine
Caption: comparisons extracted from the three groups are listed in Table 1, Table 2 and **Table 3**  GROUP III articles: evidence from the literature for salivary cytokines as candidate OSCC biomarkersIL-17IL-8IL-6VEGFMIP-1βIP-10IL-1βINF-γIL-5
Genes (5): IL17A, IL6, VEGFA, CXCL10, IL5
